Gene lists read by software from the paper's tables and supplementary files (Rummagene). Names were converted to human gene symbols, whatever the organism studied; row order is not kept.

Genes (5): RORA ZEB2 GATA2 ZEB1 RUNX1
Column: STEM-36-55-s004.docx-0-Supplementary_table_3_Primers_for_qPCR
Caption: Supplementary Table 3  Click here for additional data file

Paper: PMC5765482
